Gene lists read by software from the paper's tables and supplementary files (Rummagene). Names were converted to human gene symbols, whatever the organism studied; row order is not kept.

Genes (7): IL6, IL17A, IL4, CCL5, IL5, IL10, IL22
Column: cells-13-02082.nxml-Table_1-Cytokine

Paper: PMC11674465
